Paper: PMC5660993
Gene lists read by software from the paper's tables and supplementary files (Rummagene). Names were converted to human gene symbols, whatever the organism studied; row order is not kept.

Column: Table_1.docx-0-Oligo_Name
Caption: Click here for additional data file
Genes (6): IFI27 IRF7 EBI3 UBE2D2 B2M CLEC4C
